Paper: PMC5454933
Source: Rummagene, which extracts columns of genes from supplementary tables. Genes are given as human symbols even where the study used another organism, and not in the table's order.

Column: ijms-18-01020.nxml--Genes
Caption: CNVs exhibited copy number change only in Line 72, as compared to other lines (**Table 1**)  Twelve specific CNV segments in Line 72 as compared to other linesTBC1D23CDH6GRB10CPA6COPS5TXLNBGFRA4TARSL2VAV2CNTN2
Genes (10): CPA6, TBC1D23, VAV2, COPS5, GRB10, TXLNB, CDH6, TARS3, CNTN2, GFRA4
